Paper: PMC6162473
Gene lists read by software from the paper's tables and supplementary files (Rummagene). Names were converted to human gene symbols, whatever the organism studied; row order is not kept.

Column: cancers-10-00317.nxml--Ensembl_ID
Caption: top five up-/down-DEGs were labeled in Volcano plots (Figure 3A) and are listed in **Table 1**  Top 5 up-/down-DEGs enriched in overall canine MGC and in three subtypesENSCAFG00000006046MATN3C4BPAENPP3DLK1KRT26PLIN1KRT25SERPINA12CYP1A2ENSCAFG00000011534DMBT1CXCL17ACTC1IL1RL1ADIPOQCIDECCIDEALEPENSCAFG00000009820CLDN10FN1TMPRSS11BLYZF2MYH3DSC1DESNRAPCEMIPTNFRSF11BCLEC3APYGMTNNC2LALBAMYOZ1
Genes (31): ACTC1, ADIPOQ, C4BPA, CEMIP, CIDEA, CIDEC, CLDN10, CLEC3A, CXCL17, CYP1A2, DES, DLK1, DMBT1, DSC1, ENPP3, FN1, IL33R, KRT25, KRT26, LALBA, LEP, MATN3, MYH3, MYOZ1, NRAP, PLIN1, PYGM, SERPINA12, TMPRSS11B, TNFRSF11B, TNNC2
